Source: Rummagene, which extracts columns of genes from supplementary tables. Genes are given as human symbols even where the study used another organism, and not in the table's order.

Genes (16): IL1B IL17A IL13 PTGES2 MT-CO2 HGF CCL8 IL6 LIF CCL2 TNFRSF1A IL11 CXCL10 ICAM1 TNFAIP6 IL10
Column: SCI2015-412467.nxml--Gene
Caption: according to the manufacturer's instructions. Forward and reverse primer sequences can be found in **Table 1**  qRT-PCR primer sequences for proinflammatory and anti-inflammatory cytokinesProinflammatory cytokinesIL-1IL-6IL-8IL-12IL-17CCL8CXCL10G-CSFICAM-1IFN-γLIFTNF-αAnti-inflammatory cytokinesIL-1RAIL-10IL-11IL-13IL-18BPIL-35CCL2COX2HGFPTGES2STC-1TGF-βTNFRSF1ATSG-6

Paper: PMC4537750
